Paper: PMC12825875
Source: Rummagene, which extracts columns of genes from supplementary tables. Genes are given as human symbols even where the study used another organism, and not in the table's order.

Column: js9-112-0496.nxml-Table_1-Gene
Genes (5): CFB CXCL6 GAPDH MAPK10 MASP1
